Gene lists read by software from the paper's tables and supplementary files (Rummagene). Names were converted to human gene symbols, whatever the organism studied; row order is not kept.

Genes (21): CCL20, CCL3L3, CCL7, CCR2, CXCL10, CXCL3, CXCL8, FRAT2, IFNG, IL12B, IL18, IL1A, IL1B, IL23A, KCNE3, MYCL, NAGS, RPLP0, TMEM170B, TNF, TNFAIP2
Column: srep40050.nxml--Unnamed_0
Caption: as compared to that with HPRT1. Primers for the genes analyzed are listed in **Table 1**  Primer Sequences Used for Real-Time PCRUp-regulated genesCCL20CXCL3IL1ATNFαCCL3L3Down-regulated genesTMEM170BCCR2KCNE3FRAT2MYCL1Non-regulated genesNAGSOther genes of interestIL23ACCL7TNFAIP2IL1BIL8IL12BIL18IFNGCXCL10Reference genesRPLP0

Paper: PMC5215261
